Paper: PMC9159589
Source: Rummagene, which extracts columns of genes from supplementary tables. Genes are given as human symbols even where the study used another organism, and not in the table's order.

Column: pgen.1010207.s019.xlsx-Table_D-MITF-KO_vs_WT
Caption: processed bulk RNA-Seq (Human cell lines) and single-cell RNA-Seq (Zebrafish embryos) are found in **S1 Table**  (A) Marker genes enriched in pigment cell clusters by scRNA-sequencing of GFP+ cells sorted from Tg(MITF-GPF) transgenic zebrafish embryos at 28hpf (B) Differentially expressed genes determined by RNA-Seq, comparing WT and TFAP2A;TFAP2C double knockout SK-MEL-28 cell lines (Clone 4.3) (C) Differentially expressed genes determined by RNA-Seq, comparing WT and TFAP2A;TFAP2C double knockout SK-MEL-28 cell lines (Clone 2.12) (D) Examples of MITF-dependent genes that are TFAP2-independent.(XLSX)  Click here for additional data file
Genes (10): SLC16A6, GLB1L3, NF2, KLF8, SLC12A7, HDAC9, PMEL, MLPH, TYRP1, MME
